Paper: PMC9055732
Gene lists read by software from the paper's tables and supplementary files (Rummagene). Names were converted to human gene symbols, whatever the organism studied; row order is not kept.

Column: 12953_2022_Article_187.nxml--Gene_name
Caption: a role in CRC metastasis, we performed a TMT-based proteomic assay in highly metastatic HCT**1**  Representative differentially expressed proteins in Ftx-overexpressing or Ftx-silenced HCT116 cellsNESPATL1CYFIP2STAT2MGST1PPICS100A14
Genes (7): CYFIP2, MGST1, NES, PATL1, PPIC, S100A14, STAT2
